Paper: PMC6509864
Gene lists read by software from the paper's tables and supplementary files (Rummagene). Names were converted to human gene symbols, whatever the organism studied; row order is not kept.

Column: 12859_2019_2734_MOESM6_ESM.xlsx-lipid_gene-Candidate_lipid_genes
Caption: filter by the differentially expressed genes in the category of lipid metabolism (Additional file **6**)  Candidate lipid metabolism genes. (XLSX 39 kb)
Genes (1030): ABCA1 ABCB1 ABCB11 ABCB4 ABCC1 ABCC2 ABCC3 ABCC4 ABCG2 ABCG5 ABCG8 ABHD5 ACAA1 ACAA2 ACACA ACACB ACADL ACADM ACADS ACADSB ACADVL ACAT1 ACAT2 ACER1 ACER2 ACER3 ACHE ACLY ACOT1 ACOT2 ACOT4 ACOT7 ACOT8 ACOX1 ACOX2 ACOX3 ACSBG1 ACSBG2 ACSL1 ACSL3 ACSL4 ACSL5 ACSL6 ACSS1 ACSS2 ACSS3 ADAR ADCY1 ADCY2 ADCY3 ADCY4 ADCY5 ADCY6 ADCY7 ADCY8 ADCY9 ADH1A ADH1B ADH1C ADH4 ADH5 ADH6 ADH7 ADIPOQ ADIPOR1 ADIPOR2 ADORA1 ADORA3 ADPRM ADRB1 ADRB2 ADRB3 AGK AGPAT1 AGPAT2 AGPAT3 AGPAT4 AGPAT5 AGPS AGRP AHR AKR1A1 AKR1B1 AKR1B10 AKR1C1 AKR1C2 AKR1C3 AKR1C4 AKR1D1 AKT1 AKT2 AKT3 ALDH1B1 ALDH2 ALDH3A2 ALDH7A1 ALDH9A1 ALDOA ALOX12 ALOX12B ALOX15 ALOX15B ALOX5 AMACR ANGPT1 ANGPT2 ANGPT4 ANGPTL3 ANGPTL4 ANGPTL8 AP2B1 APEX1 APOA1 APOA2 APOA4 APOA5 APOB APOC1 APOC2 APOC3 APOE APOH AQP1 AQP4 AQP7 AQP8 AQP9 AR ARNT ARSA ASAH1 ASAH2 ATF1 ATF2 ATF3 ATF4 ATP1A1 ATP1A2 ATP1A3 ATP1A4 ATP1B1 ATP1B2 ATP1B3 ATP1B4 B4GALT6 BAAT BACH1 BAX BCL2 BCL6 BDH1 BDH2 BDKRB2 BHLHE40 BID BMAL1 BMAL2 BRCA1 BRD4 CA2 CAMK2A CAMK2B CAMK2D CAMK2G CAMKK2 CBR1 CBR3 CCDC6 CD36 CDIPT CDKN1A CDKN1B CDS1 CDS2 CDX1 CDX2 CEBPA CEBPB CEBPD CEL CEPT1 CERK CERS1 CERS2 CERS3 CERS4 CERS5 CERS6 CETP CFTR CGA CH25H CHAT CHKA CHKB CHPT1 CHUK CLPS COMT CPT1A CPT1B CPT1C CPT2 CREB1 CREB3L3 CREBBP CREM CRLS1 CTCF CTNNB1 CTSD CUL2 CUX1 CXXC1 CYBB CYP11A1 CYP11B1 CYP11B2 CYP17A1 CYP19A1 CYP1A1 CYP1A2 CYP1B1 CYP21A2 CYP24A1 CYP27A1 CYP27B1 CYP2B6 CYP2C19 CYP2C8 CYP2C9 CYP2E1 CYP2J2 CYP2R1 CYP2U1 CYP39A1 CYP3A4 CYP3A5 CYP3A7 CYP3A7-CYP3A51P CYP46A1 CYP4A11 CYP4A22 CYP4F2 CYP4F3 CYP4F8 CYP51A1 CYP7A1 CYP7B1 CYP8B1 DBI DDB2 DDIT3 DEGS1 DEGS2 DGAT1 DGAT2 DGKA DGKB DGKD DGKE DGKG DGKH DGKI DGKK DGKQ DGKZ DHCR24 DHCR7 DLX3 DND1 E2F1 E2F2 E2F3 E2F4 EBP ECHS1 ECI1 ECI2 EDN1 EGF EGFR EGLN1 EGLN2 EGLN3 EGR1 EGR2 EGR4 EHHADH EIF4E EIF4E1B EIF4E2 EIF4EBP1 ELF1 ELF3 ELK1 ELOB ELOC ELOVL1 ELOVL2 ELOVL3 ELOVL4 ELOVL5 ELOVL6 ELOVL7 ENO1 ENO2 ENO3 ENO4 ENPP2 ENPP6 ENPP7 EP300 EPAS1 EPHX1 EPHX2 EPO ERBB2 ERG ESR1 ESR2 ESRRA ETNK1 ETNK2 ETNPPL ETS1 ETS2 ETV4 ETV7 FABP1 FABP2 FABP3 FABP4 FABP5 FABP6 FABP7 FADS1 FADS2 FANCD2 FASN FCER1A FCER1G FDFT1 FDPS FLI1 FLT1 FOS FOSL1 FOXA1 FOXA2 FOXA3 FOXD1 FOXL2 FOXM1 FOXO1 FOXO3 FXYD2 FYN G6PC1 G6PC2 G6PC3 GAB2 GABPA GAL3ST1 GALC GAPDH GATA1 GATA2 GATA3 GATA4 GATA6 GBA1 GBA2 GBX2 GCDH GDPD1 GDPD3 GFI1 GGPS1 GGT1 GGT5 GK GK2 GLA GLB1 GLI1 GLI2 GLI3 GLYCTK GNA12 GNA13 GNAI1 GNAI2 GNAI3 GNAQ GNAS GNPAT GOT2 GPAM GPAT2 GPAT3 GPAT4 GPCPD1 GPD1 GPD1L GPD2 GPX1 GPX2 GPX3 GPX5 GPX6 GPX7 GPX8 HACD1 HACD2 HACD3 HACD4 HADH HADHA HADHB HBP1 HDAC1 HES1 HEY2 HIC1 HIF1A HINFP HIVEP1 HK1 HK2 HK3 HKDC1 HLTF HMGA1 HMGB2 HMGCL HMGCLL1 HMGCR HMGCS1 HMGCS2 HMOX1 HNF1A HNF1B HNF4A HNF4G HNRNPA1 HNRNPK HOXA10 HOXB13 HOXC6 HPGDS HRAS HSD11B1 HSD11B2 HSD17B1 HSD17B12 HSD17B2 HSD17B3 HSD17B4 HSD17B6 HSD17B7 HSD17B8 HSD3B1 HSD3B2 HSD3B7 HSF1 IDI1 IDI2 IFNG IFNGR1 IFNGR2 IGF1 IGF1R IKBKB IKBKG IKZF1 IL6 IL6R ILK INS INSR IRF1 IRF2 IRF3 IRF4 IRF5 IRF8 IRS1 IRS2 IRS4 JAK2 JMJD7-PLA2G4B JUN JUNB JUND KCNN2 KDM5A KDSR KLF11 KLF15 KLF16 KLF2 KLF4 KLF5 KLF6 KLF9 KLLN KRAS LCAT LCLAT1 LDHA LDLR LDLRAP1 LEP LEPR LHX2 LIPA LIPC LIPE LIPF LIPG LITAF LMO2 LPA LPCAT1 LPCAT2 LPCAT3 LPCAT4 LPGAT1 LPIN1 LPIN2 LPIN3 LPL LRP1 LRP2 LRPAP1 LRPPRC LRTOMT LSS LTA4H LTBR LTC4S LTF LYL1 LYPLA1 LYPLA2 MAF MAFB MAP2K1 MAP2K2 MAP3K5 MAPK1 MAPK10 MAPK11 MAPK12 MAPK13 MAPK14 MAPK3 MAPK8 MAPK9 MBOAT1 MBOAT2 MBOAT7 MCAT ME1 MECR MED1 MEF2A MEF2C MEOX2 MGLL MITF MKNK1 MKNK2 MLYCD MMP1 MOGAT1 MOGAT2 MOGAT3 MS4A2 MSMO1 MTF1 MTOR MTTP MVD MVK MYB MYBL2 MYC MYLIP MYOD1 MZF1 NCEH1 NEU1 NEU2 NEU3 NEU4 NFAT5 NFATC1 NFATC2 NFE2 NFE2L2 NFIC NFKB1 NFKBIA NFKBIB NFKBIE NFYA NFYB NFYC NKRF NKX2-1 NKX2-2 NKX2-5 NOS2 NOS3 NOTCH1 NPC1 NPC1L1 NPC2 NPPA NPR1 NPY NPY1R NR0B1 NR0B2 NR1D1 NR1H2 NR1H3 NR1H4 NR1I2 NR1I3 NR2C1 NR2C2 NR2F1 NR2F2 NR2F6 NR3C1 NR3C2 NR4A1 NR4A2 NR5A1 NR5A2 NRAS NRF1 NSDHL NSMAF OLAH OLIG2 OLR1 ONECUT1 OPRD1 OSBPL5 OXCT1 OXCT2 OXSM PAFAH1B1 PAFAH1B2 PAFAH1B3 PAFAH2 PARP1 PAX2 PAX5 PAX6 PAX8 PBX1 PCK1 PCK2 PCSK9 PCYT1A PCYT1B PCYT2 PDE3B PDHA1 PDHA2 PDHB PDK1 PDPK1 PDX1 PECR PEMT PES1 PFKFB3 PFKL PGK1 PGR PGS1 PHOSPHO1 PIK3CA PIK3CB PIK3CD PIK3R1 PIK3R2 PIK3R3 PISD PITX1 PLA2G10 PLA2G12A PLA2G12B PLA2G15 PLA2G1B PLA2G2A PLA2G2C PLA2G2D PLA2G2E PLA2G2F PLA2G3 PLA2G4A PLA2G4B PLA2G4C PLA2G4D PLA2G4E PLA2G4F PLA2G5 PLA2G6 PLA2G7 PLAAT3 PLB1 PLCB1 PLCB2 PLCB3 PLCB4 PLCG1 PLCG2 PLD1 PLD2 PLD3 PLD4 PLIN1 PLIN2 PLIN4 PLIN5 PLPP1 PLPP2 PLPP3 PLPP4 PLPP5 PLTP PMVK PNLIP PNLIPRP1 PNLIPRP2 PNLIPRP3 PNPLA2 PNPLA3 PNPLA6 PNPLA7 POMC POU1F1 POU2AF1 POU2F1 POU2F2 POU5F1 PPARA PPARD PPARG PPARGC1A PPP2CA PPP2CB PPP2R1A PPP2R1B PPP2R2A PPP2R2B PPP2R2C PPP2R2D PPP2R3A PPP2R3B PPP2R3C PPP2R5A PPP2R5B PPP2R5C PPP2R5D PPP2R5E PPT1 PPT2 PRDM2 PRKAA1 PRKAA2 PRKAB1 PRKAB2 PRKACA PRKACB PRKACG PRKAG1 PRKAG2 PRKAG3 PRKCA PRKCB PRKCE PRKCG PRKCQ PRKCZ PRKG1 PRKG2 PRKN PRXL2B PTDSS1 PTDSS2 PTEN PTGDS PTGER3 PTGES PTGES2 PTGES3 PTGIS PTGS1 PTGS2 PTPN11 PURA PURB RAC1 RAC2 RAC3 RAD9A RAF1 RARA RARB RARG RBPJ RBX1 REL RELA REST RHOA ROCK1 ROCK2 RORA RPS6 RPS6KB1 RPS6KB2 RUNX1 RUNX2 RUNX3 RXRA RXRB RXRG S1PR1 S1PR2 S1PR3 S1PR4 S1PR5 SALL2 SATB1 SC5D SCARB1 SCD SCD5 SCP2 SCTR SELENOI SERPINE1 SGMS1 SGMS2 SGPL1 SGPP1 SGPP2 SLC10A1 SLC10A2 SLC22A1 SLC22A7 SLC22A8 SLC27A1 SLC27A2 SLC27A4 SLC27A5 SLC27A6 SLC2A1 SLC2A4 SLC4A2 SLC4A4 SLC4A5 SLC51A SLC51B SLC5A1 SLC9A1 SLC9A3 SLCO1A2 SLCO1B1 SLCO1B3 SMAD2 SMAD3 SMAD4 SMARCA2 SMC1A SMPD1 SMPD2 SMPD3 SMPD4 SNAI1 SOAT1 SOAT2 SOCS3 SORBS1 SORT1 SOX30 SP1 SP2 SP3 SP4 SPDEF SPHK1 SPHK2 SPI1 SPTLC1 SPTLC2 SPTLC3 SQLE SRD5A1 SRD5A2 SRD5A3 SREBF1 SREBF2 SRF STAR STARD3 STAT1 STAT3 STAT4 STAT5A STAT5B STAT6 STK11 STS SULT1E1 SULT2A1 SULT2B1 TAL1 TBP TBPL1 TBX5 TBXAS1 TCF3 TCF7 TCF7L2 TEAD3 TEAD4 TECR TEK TF TFAP2A TFAP2B TFAP2C TFAP2D TFAP4 TFCP2 TFCP2L1 TFDP1 TFE3 TFRC TGIF1 THEM4 THEM5 THRA THRB TIMP1 TKFC TLR4 TM7SF2 TMEM86B TNF TNFRSF1A TNFRSF1B TP53 TP63 TP73 TRADD TRAF2 TRERF1 TRPS1 TSHB TSHR TSPO TWIST1 TXK UBC UBP1 UCP1 UGCG UGT1A1 UGT1A10 UGT1A3 UGT1A4 UGT1A5 UGT1A6 UGT1A7 UGT1A8 UGT1A9 UGT2A1 UGT2A2 UGT2A3 UGT2B10 UGT2B11 UGT2B15 UGT2B17 UGT2B28 UGT2B4 UGT2B7 UGT8 USF1 USF2 UTF1 VAPA VAPB VDAC1 VDAC2 VDAC3 VDR VEGFA VEZF1 VHL XBP1 XPA XRCC5 XRCC6 YAP1 YBX1 YY1 ZBED1 ZBTB17 ZBTB2 ZBTB33 ZBTB5 ZBTB7A ZEB2 ZIC1 ZIC2 ZNF148 ZNF202 ZNF35 ZNF350

Column: 12859_2019_2734_MOESM4_ESM.xlsx-pancencer_tf_targets_cor-Unnamed_1
Caption: mitochondria associated with the down-regulation of ACACB in most cancers (Fig. 2d, Additional file **4**)  The correlation of transcripition factor and target pairs in key lipid metabolism pathways. (XLSX 52 kb)
Genes (50): AHR CDX2 CEBPA CEBPB CREB3L3 EGR1 ESR1 FOS FOXA1 FOXA2 GATA1 GATA4 GATA6 HIF1A HMGA1 HNF1A HNF1B HNF4A JUN KLF15 KLF4 KLF5 KLF6 KLF9 MEF2C NFE2 NR0B1 NR1H4 NR1I2 NR1I3 NR2F1 NR3C1 NR5A1 NR5A2 PPARA PPARG RARG RUNX1 RUNX3 SREBF1 SREBF2 STAT3 TF TFAP2A TFAP2B TGIF1 THRB USF2 ZEB2 ZIC2

Column: 12859_2019_2734_MOESM4_ESM.xlsx-pancencer_tf_targets_cor-Unnamed_2
Genes (48): ABCA1 ABCB11 ABCG5 ABCG8 ACACB ACADL ACAT1 ACLY ADIPOQ AKR1C3 ALOX15 ALOX5 ANGPTL3 APOA1 APOA2 APOB APOC2 APOE CBR1 CD36 CETP CPT1B CYP27A1 CYP2B6 CYP2C9 CYP2E1 CYP2J2 CYP4F3 CYP7A1 FABP2 FASN GPX8 LDLR LIPC LPA LRP1 PCK1 PCSK9 PPARA PPARG PTGDS PTGES PTGS2 SCARB1 SCD SOAT2 STAR TBXAS1

Column: 12859_2019_2734_MOESM5_ESM.xlsx-sheet1-The_correlation_of_gene_expression_and_immune_cell_proportion_in_key_lipid_pathway
Caption: or equal to 0.7 in the four significantly altered lipid metabolism pathways (Additional file **5**)  The correlation of gene expression and immune cell proportion in key lipid metabolism pathways. (XLSX 51 kb)
Genes (43): ACOT7 ACSBG1 ACSL6 ACSS3 ADIPOQ ALOX15 ANGPTL3 APOA2 APOB AQP7 CBR3 CD36 CETP CPT1B CYP2B6 CYP4F3 CYP8B1 EHHADH ELOVL2 ELOVL3 ELOVL4 FABP2 FABP4 GGT1 GPX2 HMGCS2 LRP2 OLAH PCK1 PCSK9 PLA2G1B PLA2G2C PLA2G2F PLA2G4B PLA2G4F PLA2G5 PLTP PTGDS PTGIS PTGS1 SCARB1 SCD5 STAR

Column: 12859_2019_2734_MOESM3_ESM.xlsx-工作表1-Transcription_factors_Targets
Caption: study, we selected transcription factor and target gene pairs from TRANSFAC [17] (Additional file **3**)  Transcription factors and Targets (XLSX 35 kb)
Genes (99): AHR AP2B1 ATF2 ATF4 CDX2 CEBPA CEBPB CREB1 CREB3L3 CTCF EGR1 ELK1 ESR1 ETV4 FOS FOXA1 FOXA2 FOXL2 GATA1 GATA4 GATA6 HES1 HIF1A HINFP HMGA1 HNF1A HNF1B HNF4A HNRNPK HSF1 JUN JUND KLF15 KLF4 KLF5 KLF6 KLF9 MAFB MEF2C NFAT5 NFATC1 NFATC2 NFATC4 NFE2 NFE2L2 NFIC NFYA NFYB NR0B1 NR1D1 NR1H2 NR1H3 NR1H4 NR1I2 NR1I3 NR2C2 NR2F1 NR2F2 NR2F6 NR3C1 NR5A1 NR5A2 NRF1 POU2F1 PPARA PPARD PPARG RARA RARB RARG REL RELA RORA RUNX1 RUNX3 RXRA SMC1A SP1 SP3 SREBF1 SREBF2 SRF STAT1 STAT3 STAT6 TFAP2A TFAP2B TGIF1 THRB TP53 USF1 USF2 XRCC6 YY1 ZBTB17 ZEB2 ZIC1 ZIC2 ZNF148

Column: 12859_2019_2734_MOESM3_ESM.xlsx-工作表1-Unnamed_1
Caption: study, we selected transcription factor and target gene pairs from TRANSFAC [17] (Additional file **3**)  Transcription factors and Targets (XLSX 35 kb)
Genes (87): ABCA1 ABCB11 ABCG5 ABCG8 ACACB ACADL ACADM ACAT1 ACAT2 ACLY ACOX1 ADIPOQ AKR1C3 ALOX12 ALOX15 ALOX15B ALOX5 ANGPTL3 APOA1 APOA2 APOA4 APOB APOC2 APOC3 APOE APOH CBR1 CBR3 CD36 CETP CPT1A CPT1B CYP27A1 CYP2B6 CYP2C19 CYP2C8 CYP2C9 CYP2E1 CYP2J2 CYP4F3 CYP7A1 CYP8B1 EPHX2 FABP2 FABP4 FASN FDFT1 FDPS GGT1 GK GPX2 GPX8 HMGCR HMGCS1 HMGCS2 HPGDS LCAT LDLR LIPC LIPG LPA LPL LRP1 LTC4S MVK PCK1 PCK2 PCSK9 PDPK1 PLA2G4A PLA2G4C PLA2G6 PLTP PPARA PPARD PPARG PTGDS PTGES PTGS1 PTGS2 SCARB1 SCD SOAT1 SOAT2 STAR TBXAS1 TSPO

Column: 12859_2019_2734_MOESM1_ESM.xlsx-detail-gene
Caption: comparing the tumor samples with the paired adjacent normal tissue samples respectively using edgR [**1**]  Lipid metabolism pathways. (XLSX 17 kb)
Genes (14): ACAA2 ACOT2 ACOT8 ACSL1 AGPAT1 AKR1A1 AKT3 CEL CYP3A7-CYP3A51P HMGCL NPC2 NR1H3 PLA2G4B SPTLC1

Column: 12859_2019_2734_MOESM1_ESM.xlsx-detail-Unnamed_3
Caption: comparing the tumor samples with the paired adjacent normal tissue samples respectively using edgR [**1**]  Lipid metabolism pathways. (XLSX 17 kb)
Genes (20): ACOT2 ACOT7 ACSL3 ADCY1 AGPAT1 AGPAT2 CAMKK2 CEPT1 CERS1 CETP CPT1C CYP46A1 EBP ECI2 HMGCS1 LPCAT3 PLAAT3 PTGES3 SORBS1 UGT2B11

Column: 12859_2019_2734_MOESM1_ESM.xlsx-detail-Unnamed_4
Caption: comparing the tumor samples with the paired adjacent normal tissue samples respectively using edgR [**1**]  Lipid metabolism pathways. (XLSX 17 kb)
Genes (18): ACOT4 ACOT7 ACSL4 ADCY2 ADH1A AGPAT2 CEL CEPT1 CPT1A CYP2R1 HMGCS2 NEU3 PLA2G4E PLAAT3 PPARGC1A SLC27A5 STARD3 UGT2A1

Column: 12859_2019_2734_MOESM1_ESM.xlsx-detail-Unnamed_5
Caption: comparing the tumor samples with the paired adjacent normal tissue samples respectively using edgR [**1**]  Lipid metabolism pathways. (XLSX 17 kb)
Genes (18): ACAT1 ADH1B AKR1C4 CDS1 CEL CGA CHUK CPT1B CYP24A1 CYP4F8 DEGS2 FASN HACD2 OSBPL5 PLB1 PLD4 SLC27A4 THEM4

Column: 12859_2019_2734_MOESM1_ESM.xlsx-detail-Unnamed_6
Caption: comparing the tumor samples with the paired adjacent normal tissue samples respectively using edgR [**1**]  Lipid metabolism pathways. (XLSX 17 kb)
Genes (20): ACAA1 ACAT2 ACER1 ACOT4 ACSBG1 ADCY3 ADH1C CLPS COMT CPT1C CPT2 CYP1A2 CYP27B1 CYP2U1 CYP7A1 MGLL PEMT PLA2G4E PLA2G4F SLC27A2

Column: 12859_2019_2734_MOESM1_ESM.xlsx-detail-Unnamed_7
Caption: comparing the tumor samples with the paired adjacent normal tissue samples respectively using edgR [**1**]  Lipid metabolism pathways. (XLSX 17 kb)
Genes (20): ABCA1 ACSL6 ADCY5 APOA5 CDIPT CPT1A CPT1C CYP1A1 CYP27A1 CYP2C19 CYP51A1 CYP8B1 ECHS1 ENPP6 HADHA MOGAT1 NEU4 OXCT1 PLA2G2D PLA2G4E

Column: 12859_2019_2734_MOESM1_ESM.xlsx-detail-Unnamed_8
Caption: comparing the tumor samples with the paired adjacent normal tissue samples respectively using edgR [**1**]  Lipid metabolism pathways. (XLSX 17 kb)
Genes (21): ABCA1 ADH4 CPT1B CYP1A2 CYP27A1 CYP2C8 DHCR7 EHHADH FABP1 FADS1 HACD2 HMGCLL1 LYPLA1 MCAT PLA2G4D PLAAT3 PLB1 PLIN2 PNLIPRP3 PRXL2B SGPP2

Column: 12859_2019_2734_MOESM1_ESM.xlsx-detail-Unnamed_9
Caption: comparing the tumor samples with the paired adjacent normal tissue samples respectively using edgR [**1**]  Lipid metabolism pathways. (XLSX 17 kb)
Genes (21): ACAA1 ACACA ADCY6 ADH5 AGPAT1 AGRP AMACR BDH2 CPT1C CYP1B1 CYP2C9 DHCR24 FABP2 HACD2 HACD4 MBOAT2 PCSK9 PLB1 PLD3 SGMS2 THEM5

Column: 12859_2019_2734_MOESM1_ESM.xlsx-detail-Unnamed_10
Caption: comparing the tumor samples with the paired adjacent normal tissue samples respectively using edgR [**1**]  Lipid metabolism pathways. (XLSX 17 kb)
Genes (21): ACACB ACOX1 ACSL1 ADCY7 ADH6 AGPAT2 AKT1 BDH1 CERS3 CPT1A CYP2B6 CYP2E1 CYP3A7 FDFT1 GLYCTK HADHA HSD17B4 LDLRAP1 LPCAT4 PLA2G2D PLA2G2E

Column: 12859_2019_2734_MOESM1_ESM.xlsx-detail-Unnamed_11
Caption: comparing the tumor samples with the paired adjacent normal tissue samples respectively using edgR [**1**]  Lipid metabolism pathways. (XLSX 17 kb)
Genes (21): ACSL3 ACSL5 ADH7 AKT2 ANGPTL3 CPT1B CYP2C19 CYP2E1 CYP2J2 CYP39A1 GOT2 GPAT4 HADHB HSD17B12 KDSR LIPA MGLL OXCT2 PLA2G2C PNPLA6 TMEM86B

Column: 12859_2019_2734_MOESM1_ESM.xlsx-detail-Unnamed_12
Caption: comparing the tumor samples with the paired adjacent normal tissue samples respectively using edgR [**1**]  Lipid metabolism pathways. (XLSX 17 kb)
Genes (19): ACSL1 ACSL4 ADCY8 BAAT CERS6 CHAT CPT1A CPT2 CYP2C8 CYP3A4 DGKK HACD3 HADH LSS MYLIP NPC1L1 OXSM PLA2G3 PLA2G4F

Column: 12859_2019_2734_MOESM1_ESM.xlsx-detail-Unnamed_13
Caption: comparing the tumor samples with the paired adjacent normal tissue samples respectively using edgR [**1**]  Lipid metabolism pathways. (XLSX 17 kb)
Genes (20): ACOX1 ACSL3 ADCY9 ALOX15 APOA1 CPT1B CYP2C9 CYP3A5 CYP7A1 ELOVL2 FASN GALC GPAT2 HACD4 NSDHL OLAH PLA2G2D PLA2G2E PLAAT3 SCP2

Column: 12859_2019_2734_MOESM1_ESM.xlsx-detail-Unnamed_14
Caption: comparing the tumor samples with the paired adjacent normal tissue samples respectively using edgR [**1**]  Lipid metabolism pathways. (XLSX 17 kb)
Genes (20): ACSBG1 ACSBG2 ACSL4 ADORA1 AKR1D1 APOA1 APOA2 CHKA CPT2 CYP2E1 CYP7A1 CYP8B1 HSD17B7 MBOAT1 MECR PECR PLA2G1B PLA2G4D PLA2G4F SGMS1

Column: 12859_2019_2734_MOESM1_ESM.xlsx-detail-Unnamed_15
Caption: comparing the tumor samples with the paired adjacent normal tissue samples respectively using edgR [**1**]  Lipid metabolism pathways. (XLSX 17 kb)
Genes (18): ACSBG1 ACSL6 ADRB1 APOA4 BAAT CHKB CYP11A1 CYP27A1 CYP2J2 CYP4A11 DGKA GBA1 GDPD1 HSD17B12 HSD3B7 MSMO1 PLA2G2A PLA2G2D

Column: 12859_2019_2734_MOESM1_ESM.xlsx-detail-Unnamed_16
Caption: comparing the tumor samples with the paired adjacent normal tissue samples respectively using edgR [**1**]  Lipid metabolism pathways. (XLSX 17 kb)
Genes (18): ACOX2 ACSL6 ADRB2 APOB CYP11B1 CYP4A11 DBI DGKB ECI1 ELOVL5 GLA HACD3 LYPLA2 MCAT PLA2G2E PLA2G4A PLA2G4D SC5D

Column: 12859_2019_2734_MOESM1_ESM.xlsx-detail-Unnamed_17
Caption: comparing the tumor samples with the paired adjacent normal tissue samples respectively using edgR [**1**]  Lipid metabolism pathways. (XLSX 17 kb)
Genes (19): ACAA1 ADRB3 APOC1 CH25H CYP11B2 DGKG ECHS1 EHHADH ELOVL2 EPHX2 GLB1 MOGAT3 MTOR PLA2G2C PLA2G2E PLA2G5 PLD4 SCD SOAT1

Column: 12859_2019_2734_MOESM1_ESM.xlsx-detail-Unnamed_18
Caption: comparing the tumor samples with the paired adjacent normal tissue samples respectively using edgR [**1**]  Lipid metabolism pathways. (XLSX 17 kb)
Genes (19): ACAT2 ACOT1 ADCY4 ALOX12 APOC2 CERS2 CYP17A1 CYP7B1 DGKH EHHADH FABP4 G6PC1 HADHA PAFAH1B1 PLA2G2C PLA2G2F PLA2G4E PPT1 SQLE

Column: 12859_2019_2734_MOESM1_ESM.xlsx-detail-Unnamed_19
Caption: comparing the tumor samples with the paired adjacent normal tissue samples respectively using edgR [**1**]  Lipid metabolism pathways. (XLSX 17 kb)
Genes (17): ACACB AKT1 ALDH2 ALOX5 APOC3 CYP19A1 DGKQ ELOVL5 ELOVL6 ENPP7 FABP1 HADHB MBOAT2 PLA2G12A PLA2G2C PLA2G3 TM7SF2

Column: 12859_2019_2734_MOESM1_ESM.xlsx-detail-Unnamed_20
Caption: comparing the tumor samples with the paired adjacent normal tissue samples respectively using edgR [**1**]  Lipid metabolism pathways. (XLSX 17 kb)
Genes (18): ACER2 ACOT1 ACOX3 ACSL1 AKT2 ALOX12B APOE CYP21A2 FABP2 GPAT4 HADH IKBKB MTTP PAFAH1B2 PLA2G1B PLPP4 SCD5 SOAT2

Column: 12859_2019_2734_MOESM1_ESM.xlsx-detail-Unnamed_21
Caption: comparing the tumor samples with the paired adjacent normal tissue samples respectively using edgR [**1**]  Lipid metabolism pathways. (XLSX 17 kb)
Genes (17): ACACA ACOX3 ACSL3 AKR1C1 ALDH2 ALOX15 APOH ARSA DGKK ELOVL1 FABP3 FABP4 IRS1 PAFAH1B3 PLA2G2A PLA2G3 PLA2G6

Column: 12859_2019_2734_MOESM1_ESM.xlsx-detail-Unnamed_22
Caption: comparing the tumor samples with the paired adjacent normal tissue samples respectively using edgR [**1**]  Lipid metabolism pathways. (XLSX 17 kb)
Genes (17): ACADL ACSL4 AKR1C2 ALDH1B1 ALOX15B ASAH1 ELOVL4 FABP5 GNAI1 GPAT2 HACD1 JAK2 LCAT PAFAH2 PLA2G10 PLA2G1B PLA2G4A

Column: 12859_2019_2734_MOESM1_ESM.xlsx-detail-Unnamed_23
Caption: comparing the tumor samples with the paired adjacent normal tissue samples respectively using edgR [**1**]  Lipid metabolism pathways. (XLSX 17 kb)
Genes (17): ACADM ALDH1B1 ALDH9A1 ELOVL6 ENPP2 FABP6 FADS2 GNAI2 LDLR LEP LRTOMT NEU1 PLA2G12B PLA2G2A PLA2G4F PLA2G5 PLB1

Column: 12859_2019_2734_MOESM1_ESM.xlsx-detail-Unnamed_24
Caption: comparing the tumor samples with the paired adjacent normal tissue samples respectively using edgR [**1**]  Lipid metabolism pathways. (XLSX 17 kb)
Genes (17): ACADS ALDH3A2 ALDH9A1 ELOVL7 FABP7 GNAI3 GPX6 HSD3B1 LEPR LIPA MBOAT1 NEU2 PLA2G1B PLA2G2F PLA2G4C PLA2G5 TECR

Column: 12859_2019_2734_MOESM1_ESM.xlsx-detail-Unnamed_25
Caption: comparing the tumor samples with the paired adjacent normal tissue samples respectively using edgR [**1**]  Lipid metabolism pathways. (XLSX 17 kb)
Genes (16): ACADSB ACSL1 AKR1B1 ALDH3A2 DGKA ELOVL3 GNAS HSD3B2 JMJD7-PLA2G4B LIPC NFKB1 PLA2G12A PLA2G2A PLA2G2D PNLIP SPTLC3

Column: 12859_2019_2734_MOESM1_ESM.xlsx-detail-Unnamed_26
Caption: comparing the tumor samples with the paired adjacent normal tissue samples respectively using edgR [**1**]  Lipid metabolism pathways. (XLSX 17 kb)
Genes (16): ACADVL ACER3 ACSBG1 ACSL3 DGKB FADS2 GGT1 HACD1 HSD11B1 INS LPA LPIN1 NFKBIA PLA2G4A PLA2G6 PNLIPRP1

Column: 12859_2019_2734_MOESM1_ESM.xlsx-detail-Unnamed_27
Caption: comparing the tumor samples with the paired adjacent normal tissue samples respectively using edgR [**1**]  Lipid metabolism pathways. (XLSX 17 kb)
Genes (15): ACAT1 ACSL4 ACSL6 AQP7 DGKG GGT5 HSD11B2 LCLAT1 LPL NFKBIB PLA2G10 PLA2G5 PNLIPRP2 PPT2 SMPD3

Column: 12859_2019_2734_MOESM1_ESM.xlsx-detail-Unnamed_28
Caption: comparing the tumor samples with the paired adjacent normal tissue samples respectively using edgR [**1**]  Lipid metabolism pathways. (XLSX 17 kb)
Genes (15): ABCG5 ACAT2 ACSBG1 DGKH GCDH HPGDS HSD17B1 INSR LRP1 NFKBIE PLA2G12B PLD1 SMPD4 TECR TKFC

Column: 12859_2019_2734_MOESM1_ESM.xlsx-detail-Unnamed_29
Caption: comparing the tumor samples with the paired adjacent normal tissue samples respectively using edgR [**1**]  Lipid metabolism pathways. (XLSX 17 kb)
Genes (14): ABCG8 ACSL6 ASAH2 CYP4A22 DGKQ FADS1 GK HSD17B3 IRS1 LRP2 NPY PLA2G4C PLA2G4D PLD2

Column: 12859_2019_2734_MOESM1_ESM.xlsx-detail-Unnamed_30
Caption: comparing the tumor samples with the paired adjacent normal tissue samples respectively using edgR [**1**]  Lipid metabolism pathways. (XLSX 17 kb)
Genes (14): ACAA1 GK GK2 GPX1 HACD4 HSD17B2 JMJD7-PLA2G4B LIPE LPCAT2 LRPAP1 PCK1 PHOSPHO1 PLA2G2F SPHK2

Column: 12859_2019_2734_MOESM1_ESM.xlsx-detail-Unnamed_31
Caption: comparing the tumor samples with the paired adjacent normal tissue samples respectively using edgR [**1**]  Lipid metabolism pathways. (XLSX 17 kb)
Genes (13): ACOX1 CHPT1 GBA2 GK2 GLA GPX2 HADHA MOGAT2 NPC1 NPY PCK2 PLPP4 STS

Column: 12859_2019_2734_MOESM1_ESM.xlsx-detail-Unnamed_32
Caption: comparing the tumor samples with the paired adjacent normal tissue samples respectively using edgR [**1**]  Lipid metabolism pathways. (XLSX 17 kb)
Genes (13): ADIPOR1 ANGPTL4 CERK GPD1L GPX3 HADHB HSD17B12 MECR MOGAT3 NPR1 PLA2G12A PLA2G2F SLC27A6

Column: 12859_2019_2734_MOESM1_ESM.xlsx-detail-Unnamed_33
Caption: comparing the tumor samples with the paired adjacent normal tissue samples respectively using edgR [**1**]  Lipid metabolism pathways. (XLSX 17 kb)
Genes (13): ACAA1 GPX5 HADH HSD17B12 HSD17B7 LIPC LPIN1 NPY1R PLA2G10 PLTP PRKAG2 SMPD1 UGT8

Column: 12859_2019_2734_MOESM1_ESM.xlsx-detail-Unnamed_34
Caption: comparing the tumor samples with the paired adjacent normal tissue samples respectively using edgR [**1**]  Lipid metabolism pathways. (XLSX 17 kb)
Genes (13): ABHD5 ACADL ACSL5 ANGPTL8 GDPD3 GPX7 HACD3 HMGCS2 LPL PLA2G12B PLD3 SMPD2 UGT2B28

Column: 12859_2019_2734_MOESM1_ESM.xlsx-detail-Unnamed_35
Caption: comparing the tumor samples with the paired adjacent normal tissue samples respectively using edgR [**1**]  Lipid metabolism pathways. (XLSX 17 kb)
Genes (13): ACADL ACADM ACSL5 ALDH7A1 DGAT2 NCEH1 PDE3B PLA2G15 PLA2G2E PLA2G7 PRKAG3 UGCG UGT1A10

Column: 12859_2019_2734_MOESM1_ESM.xlsx-detail-Unnamed_36
Caption: comparing the tumor samples with the paired adjacent normal tissue samples respectively using edgR [**1**]  Lipid metabolism pathways. (XLSX 17 kb)
Genes (13): ACADS APOA1 ELOVL2 LIPF LPCAT1 PIK3CA PISD PLA2G2C PNLIP POMC SORT1 UGT1A8 UGT8

Column: 12859_2019_2734_MOESM1_ESM.xlsx-detail-Unnamed_37
Caption: comparing the tumor samples with the paired adjacent normal tissue samples respectively using edgR [**1**]  Lipid metabolism pathways. (XLSX 17 kb)
Genes (13): ABCG5 ACADSB APOA2 CERS4 LCLAT1 LTA4H OXSM PIK3CB PLA2G12A PLPP1 PNLIPRP1 PPARA UGT1A7

Column: 12859_2019_2734_MOESM1_ESM.xlsx-detail-Unnamed_38
Caption: comparing the tumor samples with the paired adjacent normal tissue samples respectively using edgR [**1**]  Lipid metabolism pathways. (XLSX 17 kb)
Genes (13): ABCG8 ACADM ACADVL CYP4F3 LPCAT4 PIK3CD PLA2G6 PLPP2 PNLIPRP2 PPT1 PRKAA1 SGPP1 UGT1A6

Column: 12859_2019_2734_MOESM1_ESM.xlsx-detail-Unnamed_39
Caption: comparing the tumor samples with the paired adjacent normal tissue samples respectively using edgR [**1**]  Lipid metabolism pathways. (XLSX 17 kb)
Genes (13): ACAT1 AGPAT5 APOC3 DEGS1 LTC4S PECR PIK3R1 PLA2G10 PLA2G4F PLPP3 PRKAA2 SOAT1 UGT1A5

Column: 12859_2019_2734_MOESM1_ESM.xlsx-detail-Unnamed_40
Caption: comparing the tumor samples with the paired adjacent normal tissue samples respectively using edgR [**1**]  Lipid metabolism pathways. (XLSX 17 kb)
Genes (13): ACAT2 AGK DGAT1 ELOVL5 GPX8 ILK PIK3R2 PLA2G12B PLA2G2D PLPP1 PRKAB1 STAR UGT1A9

Column: 12859_2019_2734_MOESM1_ESM.xlsx-detail-Unnamed_41
Caption: comparing the tumor samples with the paired adjacent normal tissue samples respectively using edgR [**1**]  Lipid metabolism pathways. (XLSX 17 kb)
Genes (13): AGPAT3 AGPS ALDH7A1 AQP7 CD36 GPD1 PLA2G3 PLIN1 PLPP2 PRKAB2 SCD TSPO UGT1A4

Column: 12859_2019_2734_MOESM1_ESM.xlsx-detail-Unnamed_42
Caption: comparing the tumor samples with the paired adjacent normal tissue samples respectively using edgR [**1**]  Lipid metabolism pathways. (XLSX 17 kb)
Genes (13): ACOX1 AGPAT4 ELOVL6 GPD2 PLA2G1B PLPP3 PRKACA PRKAG1 SCARB1 SELENOI SLC27A1 UGT1A1 VDAC1

Column: 12859_2019_2734_MOESM1_ESM.xlsx-detail-Unnamed_43
Caption: comparing the tumor samples with the paired adjacent normal tissue samples respectively using edgR [**1**]  Lipid metabolism pathways. (XLSX 17 kb)
Genes (12): ACSL5 AKR1B10 LPL PLA2G2A PLA2G4C PLA2G4D PRKACB PRKCQ SCD5 SPHK1 UGT1A3 VDAC2

Column: 12859_2019_2734_MOESM1_ESM.xlsx-detail-Unnamed_44
Caption: comparing the tumor samples with the paired adjacent normal tissue samples respectively using edgR [**1**]  Lipid metabolism pathways. (XLSX 17 kb)
Genes (11): ACSBG2 MAPK8 ME1 PLA2G2E PLA2G4A PLPP1 PNPLA2 PRKACG SGPL1 UGT2A2 VDAC3

Column: 12859_2019_2734_MOESM1_ESM.xlsx-detail-Unnamed_45
Caption: comparing the tumor samples with the paired adjacent normal tissue samples respectively using edgR [**1**]  Lipid metabolism pathways. (XLSX 17 kb)
Genes (11): ACOX3 CERS5 GPAM MAPK9 MMP1 PLA2G5 PLPP2 PNPLA7 PRKG1 SOAT2 SRD5A1

Column: 12859_2019_2734_MOESM1_ESM.xlsx-detail-Unnamed_46
Caption: comparing the tumor samples with the paired adjacent normal tissue samples respectively using edgR [**1**]  Lipid metabolism pathways. (XLSX 17 kb)
Genes (11): ABCB11 B4GALT6 HACD1 LPIN3 MAPK10 PLA2G2C PLIN5 PLPP3 PRKG2 PTGDS SRD5A2

Column: 12859_2019_2734_MOESM1_ESM.xlsx-detail-Unnamed_47
Caption: comparing the tumor samples with the paired adjacent normal tissue samples respectively using edgR [**1**]  Lipid metabolism pathways. (XLSX 17 kb)
Genes (11): AKR1D1 GAL3ST1 JMJD7-PLA2G4B LCAT MOGAT2 OLR1 PNPLA2 PPT2 PTGIS PTPN11 VAPB

Column: 12859_2019_2734_MOESM1_ESM.xlsx-detail-Unnamed_48
Caption: comparing the tumor samples with the paired adjacent normal tissue samples respectively using edgR [**1**]  Lipid metabolism pathways. (XLSX 17 kb)
Genes (11): ACHE ACOX1 FADS2 G6PC2 GAL3ST1 PNPLA3 PTGER3 PTGS1 SPTLC2 SULT1E1 VAPA

Column: 12859_2019_2734_MOESM1_ESM.xlsx-detail-Unnamed_49
Caption: comparing the tumor samples with the paired adjacent normal tissue samples respectively using edgR [**1**]  Lipid metabolism pathways. (XLSX 17 kb)
Genes (9): LIPG PCK1 PLA2G3 PLPP5 PTGS1 PTGS2 RELA SULT2B1 TECR

Column: 12859_2019_2734_MOESM1_ESM.xlsx-detail-Unnamed_50
Caption: comparing the tumor samples with the paired adjacent normal tissue samples respectively using edgR [**1**]  Lipid metabolism pathways. (XLSX 17 kb)
Genes (8): CD36 DGAT2 PCK2 PCYT1A PLA2G2F PTGS2 RXRA UGT2B4

Column: 12859_2019_2734_MOESM1_ESM.xlsx-detail-Unnamed_51
Caption: comparing the tumor samples with the paired adjacent normal tissue samples respectively using edgR [**1**]  Lipid metabolism pathways. (XLSX 17 kb)
Genes (8): ANGPTL4 GPAT3 PLA2G1B RXRB SCARB1 TBXAS1 TSHB UGT2B7

Column: 12859_2019_2734_MOESM1_ESM.xlsx-detail-Unnamed_52
Caption: comparing the tumor samples with the paired adjacent normal tissue samples respectively using edgR [**1**]  Lipid metabolism pathways. (XLSX 17 kb)
Genes (7): LIPF PDPK1 PLA2G2A PTGES2 RXRG TSHR UGT2B10

Column: 12859_2019_2734_MOESM1_ESM.xlsx-detail-Unnamed_53
Caption: comparing the tumor samples with the paired adjacent normal tissue samples respectively using edgR [**1**]  Lipid metabolism pathways. (XLSX 17 kb)
Genes (7): ACSL5 DGKZ IRS4 PLA2G12A PLA2G4A SLC2A1 UGT2B15

Column: 12859_2019_2734_MOESM1_ESM.xlsx-detail-Unnamed_54
Caption: comparing the tumor samples with the paired adjacent normal tissue samples respectively using edgR [**1**]  Lipid metabolism pathways. (XLSX 17 kb)
Genes (7): DGKE PIK3R3 PLA2G5 PLA2G6 PLIN1 SLC2A4 UGT2B17

Column: 12859_2019_2734_MOESM1_ESM.xlsx-detail-Unnamed_55
Caption: comparing the tumor samples with the paired adjacent normal tissue samples respectively using edgR [**1**]  Lipid metabolism pathways. (XLSX 17 kb)
Genes (7): DGKD HSD17B8 IRS2 PLA2G10 PLD1 PLTP STAT3

Column: 12859_2019_2734_MOESM1_ESM.xlsx-detail-Unnamed_56
Caption: comparing the tumor samples with the paired adjacent normal tissue samples respectively using edgR [**1**]  Lipid metabolism pathways. (XLSX 17 kb)
Genes (6): PLA2G12B PLD2 PLPP1 PPARA SRD5A3 STK11

Column: 12859_2019_2734_MOESM1_ESM.xlsx-detail-Unnamed_57
Caption: comparing the tumor samples with the paired adjacent normal tissue samples respectively using edgR [**1**]  Lipid metabolism pathways. (XLSX 17 kb)
Genes (6): CRLS1 CYP4F2 PLPP2 PPARD TNF UGT2A3

Column: 12859_2019_2734_MOESM1_ESM.xlsx-detail-Unnamed_58
Caption: comparing the tumor samples with the paired adjacent normal tissue samples respectively using edgR [**1**]  Lipid metabolism pathways. (XLSX 17 kb)
Genes (6): HSD17B6 LPCAT2 PLA2G4C PLPP3 PPARG TNFRSF1A

Column: 12859_2019_2734_MOESM1_ESM.xlsx-detail-Unnamed_59
Caption: comparing the tumor samples with the paired adjacent normal tissue samples respectively using edgR [**1**]  Lipid metabolism pathways. (XLSX 17 kb)
Genes (5): AKR1C3 DGAT1 ETNK2 RXRA TNFRSF1B

Column: 12859_2019_2734_MOESM1_ESM.xlsx-detail-Unnamed_60
Caption: comparing the tumor samples with the paired adjacent normal tissue samples respectively using edgR [**1**]  Lipid metabolism pathways. (XLSX 17 kb)
Genes (6): AGPAT5 CYP7B1 DGKI JMJD7-PLA2G4B RXRB TRAF2

Column: 12859_2019_2734_MOESM1_ESM.xlsx-detail-Unnamed_61
Caption: comparing the tumor samples with the paired adjacent normal tissue samples respectively using edgR [**1**]  Lipid metabolism pathways. (XLSX 17 kb)
Genes (5): ADIPOR2 CBR1 ETNK1 LIPG RXRG

Column: 12859_2019_2734_MOESM1_ESM.xlsx-detail-Unnamed_62
Caption: comparing the tumor samples with the paired adjacent normal tissue samples respectively using edgR [**1**]  Lipid metabolism pathways. (XLSX 17 kb)
Genes (5): ACSBG2 CBR3 GPCPD1 LPIN2 SCD
